Gene lists read by software from the paper's tables and supplementary files (Rummagene). Names were converted to human gene symbols, whatever the organism studied; row order is not kept.

Genes (9): MT-ATP6 MT-ND4 MT-ND2 MT-ND3 MT-ND1 MT-ATP8 MT-CYB MT-ND6 MT-ND5
Column: pone.0042242.s003.pdf-0-Gene
Caption: mtDNAs (see Figure 1), 14 were over the threshold of 70% conservation in mammals (**Table S2**)  Conservation analysis and pathogenicity prediction of mtDNA polymorphic nucleotide changes.(PDF)  Click here for additional data file

Paper: PMC3411744
